Paper: PMC11088317
Source: Rummagene, which extracts columns of genes from supplementary tables. Genes are given as human symbols even where the study used another organism, and not in the table's order.

Column: mmc2.xlsx-Sheet1-id; mmc4.xlsx-Sheet1-id
Genes (1987): REEP3, SPG7, PCMTD1, MRPL35, RPAIN, OSBPL10, NFIX, STOML1, CRADD, SLIRP, PPP6R1, ZFC3H1, PRSS36, OR4C15, MTMR2, OGFOD2, UBE2E2, MAFA, TTC29, SNRNP48, RPL5, RNF113A, DEPDC7, NCS1, SF3B4, SSNA1, FARP1, COX11, COPZ1, SPOPL, CPOX, HLA-B, TFDP3, TTC14, EXOC3L1, HNRNPUL1, ISG15, IQGAP2, FGFR1OP2, MAX, SNRPD3, VEZT, RAB1B, PEPD, HAGHL, GOLGB1, LUZP1, ZFP41, RNF11, CLDN7, OR5F1, STRN4, GNL3L, ATP10B, ATF6, MTMR6, PSMD1, MRPS7, STX5, PCGF1, HMX3, ZNF676, TBCD, MAP3K13, SI, RAB4B, RPL21, CD72, HIBADH, YIF1A, METTL21C, CDKAL1, KPNB1, HTR3E, APC, DUSP22, SDCBP, SCGB1A1, OR51E1, MOSPD3, SOAT1, ZNF727, SAR1A, CHMP2A, MPDU1, MGAT5, RUFY1, IQCF6, LEMD2, PEX11G, HTT, MAP9, MYL7, TSR2, RPL29, TTI1, RIT2, RAB5B, OR5H1, NAA11, RNGTT, ASIP, PMVK, SIM1, THOC2, MAGIX, TCF7L2, LYAR, MLYCD, ZNF84, MRPS22, PABPC5, DNAJC13, OR1J4, RALBP1, SRI, XPA, PAK2, PCYT2, TRNT1, HNRNPH2, TLR7, PNMT, NEIL1, TXNDC9, MOV10, NCOR1, TAS1R3, ZFP91, MOGS, TBC1D8B, MAPRE2, NT5DC4, EWSR1, DMRT2, SLC38A7, ABCA2, ASAP2, MPHOSPH8, MED6, CHTF8, ARID3B, WDR44, GIMAP1, CLEC4A, NSRP1, NSA2, CCDC71, IGIP, PCYOX1, CBX8, ATP1B3, MRPL1, OSBPL8, RBM15B, SZT2, ASB14, CWH43, TNK1, POPDC1, TRAF3, ZBTB32, KLHDC8B, DHX36, ZC3H3, TEN1, INPP5E, FHIT, MAN2B1, FXR1, CYP1A2, TUBA1A, POLR2K, ZNF425, KRTAP21-1, NEDD4, NUDT8, IL2RA, FBXO24, CCDC157, MEX3D, VPS35, ARMC1, ZMYM4, ZNF606, NRN1L, FBXO8, PM20D2, RNASEH1, C6orf120, PPP1R11, UFM1, ESD, COX6C, ACBD7, SLC16A2, TBC1D12, ANAPC10, CLK2, GTF2H4, CYC1, SCAF11, ANKS3, SLC29A1, ARMC10, ATRX, TRIM21, CHST14, LPL, PEX5L, FRMD1, ETV2, ATG16L1, DNTTIP2, PSMD4, LTBP4, IRF2BP1, STRAP, GABRD, RPN1, TUSC2, TDP2, GSTO1, NECAB3, RPAP3, USP3, PRDM1, PIN1, PTPN23, SLC9D1, MED9, TAS2R50, CMTM3, BIRC7, DYNC1LI2, OVOL2, USP15, ZNF705G, TSHZ1, VPS25, PIEZO1, SIX3, ZNF787, KAT8, ANKRD49, GALNT2, ACSM2B, CDC27, ZNF329, RAP1B, ARID1A, RPN2, NFATC3, MBNL2, CACNA2D3, LUC7L2, SLC22A7, C8orf48, NAPG, NFYC, RNASE13, PBX4, RNF139, GBP3, EXOSC4, C8orf33, GNB4, JOSD2, FBXO46, EIF1B, ZNF544, FBXL6, HDDC3, USF2, NIP7, RAB22A, BCL2, NMBR, FEM1C, PTPN6, PPP1R2, USP48, IGF2R, LSG1, TBC1D24, COQ3, NYX, KCNH2, PSMC5, HIF3A, SIRT6, ZFYVE1, ARRDC3, EXOC3, SPINT2, CISD2, TSPAN14, WASF3, VLDLR, ATAD1, SURF6, TNFRSF13C, CSNK1G3, SLC17A7, TPRKB, PIGC, GOLGA4, SPG21, SMC5, YPEL4, XAB2, KLF11, CRNKL1, SDHAF1, RINL, MON1A, GMPR2, PFAS, KLHL9, SLC25A20, CNTD1, KRIT1, TOMM22, TRPM5, GNG10, UBXN2A, WTIP, PHKB, OR6C1, UQCRB, CLPX, SF3B1, CLEC7A, TRIM13, NDRG3, GMPPB, ITGB1, CASD1, IFI27, HSP90AA1, ATP6V1C1, JAM3, TMEM54, EHHADH, ANKIB1, PRPF4, HLX, IER3IP1, SHANK3, EEF1A1, HORMAD1, ADAT3, RPL4, CCP110, C19orf25, MBD4, PSMB2, PCSK7, TMEM63B, ACAA2, C18orf32, COMMD9, ATXN7L1, TNRC6A, SMARCD1, DNMT1, POLR2G, OR6S1, TINF2, IRF3, STRC, SACK1C, SLCO1B1, ZNF479, HSPA4, SCAMP1, ANKHD1-EIF4EBP3, BTN2A1, SETD1A, MIOS, ING4, TAF15, ZFP82, LPAR1, ZNF79, RAB2A, OR5C1, FLYWCH2, RBM12, FAP, SPHK2, NMNAT1, VPS36, ZYG11B, PRPF18, GIPR, PACRGL, CTDNEP1, BCAP31, PTAFR, CTAGE4, PTEN, KCTD6, ITM2B, ZSWIM6, PGAP2, GNA13, TDRD7, F2R, SESN1, OR8J3, FBXO33, DRAP1, ZCCHC2, USP31, CHMP7, RBFOX3, SLC35B2, CEBPZ, PARVA, ZNF830, ZNF580, MAN2A1, ZNF678, POTEF, FASTK, LIN37, RAD23A, RAD21L1, LPP, BUD31, C1orf115, ADORA3, IDUA, TMEM50B, CRB3, ALG11, TRIM11, ENTPD2, SIGLEC1, SUZ12, CIC, YWHAG, PFDN4, TJP1, HSD17B8, STAT2, UBXN8, TFAP2D, AMD1, ZNF691, IL17RD, SPACA7, ZNF281, VIM, CLIC1, BCAT2, CTNNB1, SLC7A4, PDE12, UBL3, DNAJA2, OR10G4, DDA1, SYNJ2BP, AKAP8, PSPC1, NDUFB3, SKA2, RAD51B, CSNK1G2, HOXB3, C8orf82, TRAPPC2, NFU1, MTUS1, OR1E1, UNKL, NCOA4, RRP12, FES, RCBTB1, TRUB2, RNF135, KRTAP11-1, EIF1AY, PLBD2, TLN2, SLC35H1, ATF1, IRF6, KRTAP13-4, IPO4, COX8A, TAF10, AKAP14, ATP11C, CHCHD3, TRRAP, KCTD13, HPS3, SKOR1, GAL3ST2, MRPL4, YDJC, TXNDC16, SF3A2, DCXR, ASH1L, KRTAP4-11, SIN3B, ZNF385A, PXDN, EIF2B2, YIPF5, TMCO6, ARRDC1, NOP10, WDR91, TUSC1, ZNF319, ZNF765, RNF222, CRTC1, PINK1, SPATA21, FNBP1L, PTGR2, TRPC6, AEBP2, PTPRG, INHBA, ANAPC7, OLAH, CNKSR1, NDP, GADD45G, FAM110A, NDUFB6, NACA2, MED15, ZC3H12A, NAA16, CYBB, NDUFA6, DDHD2, TWSG1, PI4KB, FBXL14, NDUFB2, SRPRB, ZNF541, ZNF630, EDEM2, MED7, INSIG2, YTHDF3, NDUFB11, SAMD10, CFLAR, PPP1R8, OR51F2, INO80B, NIPAL1, RPS21, LBX2, ZNF324B, PIBF1, TPM3, BRPF3, LMX1A, PTCD1, KIAA1958, CEACAM7, IFIT3, BCL2L13, CHN2, C10orf95, MSRB3, SGSH, SPATA2L, WDR41, OR4F29, BRD2, FKBP8, LPCAT2, RBM39, EIF3K, NDFIP2, CD2AP, ESYT1, GFAP, GPS2, ERCC3, DKK2, VILL, MCRS1, MRPL23, OTUB2, SUMO3, ZSWIM4, RAB11B, GNG2, KIF26B, CNPY4, LAMTOR1, RPUSD1, NPTN, TSEN54, LCMT2, HNRNPUL2, HDGF, TNKS2, PPP5C, LUC7L, USP1, PAPSS1, SERBP1, PCIF1, CARM1, IFI27L2, CRCP, GTF2IRD2, CSNK1E, DNAJB4, RAD18, HECTD1, SFTPA2, ACAD8, SAMSN1, CDS2, SSTR3, SIN3A, DDR2, ZBTB6, LOXL3, DENND5A, PFN1, DPF2, LRRC3C, CSAG3, EMD, VCPIP1, MEF2C, CLN8, SLITRK3, ETNK1, PDIA6, VPS37B, RAMP2, POLR2B, CD93, TRIAP1, ZNF576, PCGF6, SYNGR2, ME2, BABAM1, SNRK, ACO1, TSHZ3, NHLH2, EIF4H, GLRX3, CGGBP1, IDH3A, MAFG, DNAJC17, KDM1A, RHOB, PACS1, PPIL4, HPS4, PIK3C2G, PPDPF, MYH7B, PRAP1, MANBAL, POGLUT1, CCDC112, TXLNA, ZNF846, CAMKK2, GFM1, TMEM42, PXK, SLC43A3, SH2D5, DGCR2, BTRC, PLAA, ACBD4, OCIAD1, CENPB, FBN1, ZNF497, PCGF5, DPP8, PGAM4, CALU, CIDEB, XPO1, PATE4, HDAC5, ADAM9, STS, ZFAND6, CPPED1, ARF4, ACTR2, SF3A3, ELOVL5, TESC, ZNF226, UBR1, MAPKAP1, TERF1, CALCOCO1, TCAP, MAP3K14, FBRS, SLC38A1, PRKRA, UBE2L3, ARHGEF11, EXD2, FGL2, NDUFAF4, SEC61G, TAF4B, LYN, PEX13, AMZ2, ASPH, MLH3, DTNBP1, ADORA1, STK11, TAAR2, DOHH, CFL1, FYN, SAMD1, PRADC1, RNF2, TMEM126A, SLC28A1, GHDC, TRAFD1, SLC6A17, LONP2, ZNF429, MAGEB4, IRAK1BP1, ZNF736, RFX7, ATP2B4, TAF6L, BSG, SRFBP1, TLE3, NAT9, AGK, BGLAP, PPP1R16A, ANKZF1, SNAP47, MYLK4, COA5, IRGQ, LANCL2, UBQLN2, POLI, MMP23B, NFKB2, UBL7, VDAC3, UMPS, LRRCC1, OR1I1, KLHL20, NOC4L, FBXL15, CCDC12, AZGP1, LAPTM5, RPP30, DCAF10, MAGEF1, NDRG4, CDKL5, ZNF550, ARID2, SEC24B, IMMT, TCEAL5, ALKBH5, HIRA, TAF1L, ST8SIA4, LEO1, AMN, POU2AF1, SKP1, HNRNPA3, FAR1, CAPN6, ZXDB, BNIP2, ROMO1, SLC25A22, ATP11B, PPP2R2A, PARP14, C9orf78, BCAM, PTPN12, HEBP2, WDR89, IGSF8, PLEKHA8, RPL26, EXOC5, DDX3Y, NAE1, NSL1, PPP1R10, MZF1, ZNF420, SLC25A17, DHX35, RPAP1, BIN3, HNRNPA0, ZNF43, UBXN11, RPS2, REXO1, RBM7, SPTLC1, MEFV, IGSF9, PYY, FURIN, MTA3, SULT4A1, ZNF689, ZFYVE21, CDH22, SPAG7, MOB1B, TAF1A, CCNF, ZNF121, SEMA4D, GDI1, UGDH, CCT6A, FBXL12, KCTD8, MMS22L, LLPH, MEPCE, SLC12A6, COL16A1, N4BP2L1, KCNAB3, NTAN1, RNF5, ZCCHC10, DYRK2, TBC1D19, RGS4, PIGY, HSPA13, GPR176, CHCHD1, ANKDD1A, WDTC1, TRAPPC1, RNF115, HSD11B1L, CSNK2A1, LETMD1, DNAJC7, DEMA1, GSX2, IFNA7, SLC25A12, ALG2, NPAT, RIT1, PPP2R3C, ZNF76, UBE2F, BBS12, HUWE1, THAP10, ZNF432, FCHSD1, PRR12, SRC, SP4, GNG7, TLE1, BAG4, SEH1L, SPOP, RPS12, RBM14, ALG9, TPSG1, MYO3A, EVI5, MX1, HTR1B, STK38L, PGBD2, MAPRE3, ZNF805, HAPLN1, PSENEN, UBE2D4, STYX, XPO7, PLAGL2, RAD51D, PTK2B, GIPC1, SMUG1, ATP1B2, UBE2K, ZC3H12C, PDXK, BAX, NDUFA13, RPL36A-HNRNPH2, TIMM22, ERI1, MED13, CEP112, FBXO44, UCN, RIMS3, AHCYL1, PSMC6, DUSP11, ACTA2, MIER2, CNP, SYNM, PYDC1, NHLRC4, BICD2, PLD1, USP34, RINT1, TRIM66, MAP1B, PHF20, CHST15, USP37, ZNF142, PDRG1, EEF1E1, GSK3A, SEC61A2, AIG1, NBPF14, ZBTB22, GNPTG, MYO6, OXT, ZNF410, LRIG1, RAB19, TAGLN3, TAOK2, AMH, BRAP, TM4SF20, SEC31A, OGT, GNAQ, TMEM132C, PDZD11, PTMA, CLASRP, CRLS1, BCAR1, ABCA13, RSL24D1, TPPP2, CTDSPL2, TGFBR1, SPRR4, NDUFA3, CCNYL1, RAN, PRDM4, SLC39A4, BOC, DCLRE1C, NME3, KCNQ2, RELL1, SLC35A5, SOCS4, MYPOP, NEDD8, NRSN1, ALKBH7, CSAD, PPP1CC, RPS27, PLEKHG4, SMAD1, NUP50, B9D2, DNAL1, DOCK11, HMOX2, PYDC2, GANAB, RAP1GDS1, CCDC47, PRKAG2, DFFA, PDHX, OTUD5, TRAM2, ITGA2, SOX4, ZNF85, FBXO34, BMI1, XRCC5, WNT10B, BDH2, YWHAZ, SPRED1, ZNF512B, TMEM150B, SUGT1, ZNF155, IMPACT, KRTAP5-2, HNRNPA1, PICK1, STK16, THOC6, OR4D11, PRKAR2B, SCAF1, UBE2J2, ANGEL2, LINGO3, NFYA, CTCF, MED29, PPP4C, ATP13A1, YIPF4, ZNF878, COMMD8, CENPK, EHMT1, RILPL1, RWDD1, NOXRED1, CLVS2, MNT, DCTN6, TMEM222, ASNSD1, COG7, TRIOBP, BLOC1S1, TRPM7, RBM42, ZBTB41, RAB6C, EDARADD, SLC25A28, AP2A1, GNA11, FUS, SPCS2, OTOF, MFSD8, ACOT1, SLC25A3, TBC1D4, MTF2, IREB2, TAF9B, OR3A3, ZNF644, TOMM6, KDM5C, FBXO17, TMEM80, GUF1, TRAPPC6B, PDCD2, IL6R, MED11, LNPEP, SMC3, TNIP2, LMTK3, RAB8A, RBM4B, RCBTB2, EFHD2, MMS19, LSM10, ITFG2, PCDH18, JMJD7-PLA2G4B, TEAD3, TMEM167B, PRKAG3, RSPH3, TTC38, CNOT1, THOC7, PMF1, CREB3L2, DMWD, PRCC, HOXB4, PPP2R1A, ARVCF, GBE1, IPO7, ARL5B, COL28A1, RBFA, MATR3, SRSF9, AAMP, PTMS, CPNE8, PPP1R1B, CELF1, SLC2A3, POTEE, PRR13, CDK11A, ZBTB7A, TBC1D22B, MRPL44, ANKRD7, DGCR8, FBXO30, PMS2, MTMR9, ALG12, AKT1S1, ULK3, IMMP1L, LARP1, PARL, SEMA7A, FTHL17, RABEP2, UBE2D3, AVP, NCSTN, TMX1, RSPRY1, CISD1, OST4, IFNA6, CCDC51, SRP14, FAM8A1, TMEM11, MINK1, SRSF4, USP21, EIF2S2, ATP2B2, ACIN1, DAG1, MLF2, ANO1, UBAC1, NAB1, STK4, S100A11, TMEM143, C14orf132, RING1, TIMD4, BCKDHA, HOXD9, TMEM209, POM121, SRRD, TSPYL1, GLUD1, UBTD2, RPL31, CCDC66, SF3A1, ARHGAP44, RNF215, WDR5, CRELD1, DCUN1D1, SIGLEC16, AEBP1, SPINT4, RB1, PPT2, NEXN, CPSF3, MRPS12, HIVEP1, CLDN11, TLL2, KGD4, COX6B1, NAP1L1, PTPRA, DPM3, LPAR3, LYSMD3, CIMIP2B, BRD1, UBE3A, ANKRD13C, OR5M9, PQBP1, NDUFS6, PCDH17, NOBOX, ATP6V1G2, MRPS10, FKBP3, KISS1, FAM20B, PPP1R16B, CARD16, CNOT12, ELMOD2, ATP7B, GABRA4, EIF3M, COX4I2, ARF6, ZNF558, DNAH14, PIGM, RAF1, PLCXD2, ANKRD36, SMURF1, KCNB2, SH3PXD2B, KEAP1, STAM2, NOXA1, PWWP2B, RPS9, HENMT1, LRIG2, SET, CPNE2, WRNIP1, MRPL52, NCBP2, RABL3, LDLRAP1, PABPC1, SLC75A1, CASP9, NUP54, DOK1, CHCHD5, RNF138, RTN4RL2, MAP2K7, SPANXN2, POLK, AAAS, CBFB, CKLF, MAZ, OSBPL1A, CALD1, ASCC3, AFTPH, ARHGAP32, SURF4, CWC22, ZC3H7B, TRMT1L, TBC1D7, PTPN18, ZNF729, FKBP4, HPSE2, FEM1A, BRMS1, TCP1, DROSHA, CRYZL1, ZNF593, POLG, CFDP1, TTC5, RUFY3, ZNF133, RAB13, CDK5, HOXB5, CIMIP5, ZNF675, DECR1, FBXO27, EPS15L1, USP46, SPATS2, BTBD2, GNG5, PDLIM5, B2M, PSME3, EARS2, GAN, BEND3, PML, TRA2B, MICA, ZSWIM7, CTF1, IL17RE, CELF6, RAB3GAP1, HP1BP3, PPP1R42, SAFB2, SIDT1, SOCS5, DCTN3, NF1, CEACAM19, TRIM65, DYNLL2, ZDHHC12, RSRC1, API5, KLF13, SUPV3L1, WNT2, HMGB4, ALKBH8, MRPL34, FOXP4, EML4, USP19, ZNF248, MAN2A2, DHX33, ARL8A, GJC3, JUND, GSR, CHKA, SMC1A, UBTF, LGI3, MIF, ARL6, UQCRC2, DAD1, KRTAP10-2, ME3, TSPY3, CCDC126, PLEKHA1, PRICKLE2, APEX2, CMIP, SUPT4H1, SNRPE, POLE4, TXNL4B, MRPS31, OAS1, RPL37A, NACA, DYRK4, NDUFA9, MTA1, SHPRH, PDS5B, ZNF776, TMEM68, MIA3, STX16, POM121L12, GPR34, SLC2A14, TSEN15, IFT74, KLF16, SDCCAG8, MARK1, CCDC166, LANCL3, HNRNPK, DOK3, ZNF195, HSPA12A, STAG2, RNF126, VPS29, XKR8, POLR3F, DDX24, ANXA11, EDIL3, IKBIP, RBM26, MKRN2, PAIP1, DCAF15, LSM1, GTF2E1, ORAI3, FAM107A, SLC22A1, SKIL, PAX9, RAD21, TNKS, ADSL, ETF1, B3GAT2, EIF5B, EFEMP1, MSRB2, C17orf75, OR6K2, UBXN2B, NAA25, ARRB1, TARDBP, ODF2L, ZNF845, RAD9A, CLPTM1, EPC1, CIMAP1D, ANGEL1, ARSD, ADRM1, CALCOCO2, TTC24, IPO8, ZFPM1, PFDN6, METTL17, RPL30, KDM1B, TSPO2, ZDHHC9, OSBPL3, TMEM175, CASP8, PRDM11, ITGB2, ATXN7L3, CAND1, LPCAT4, ARMCX1, MSH3, STARD13, KDELR1, SNX19, SLC25A24, UCP3, SS18L1, HAX1, PUM1, BCAS2, TERF2, CCM2, TMEM60, GTPBP3, RBBP8, LLGL1, RAD50, PDILT, ZNF468, SLC30A3, ANKLE1, OR10A5, TCOF1, TBX3, TPM4, ZNF317, PTP4A2, SPRYD3, C19orf53, TSC1, CFHR3, CTPS2, N4BP1, STK35, RELA, USE1, ZNF277, HILPDA, TMEM185B, WBP2NL, FGF2, SLC2A4RG, STAMBP, RNF34, CCDC120, SREBF2, ANKRD13D, CREBBP, POMGNT1, TRDMT1, SP3, CHLSN, PECAM1, UNK, RNF187, WDR43, MAPK11, UGP2, RAB6A, ATAD3C, ZNF687, TMCC3, COX5A, NUDT15, ASB16, IRF2BP2, MGAT2, LIPA, MMAA, RNF10, BOLA1, DEXI, ICA1, ARFIP2, ZSCAN22, CYCS, PDHB, KRTAP10-9, USP54, KRTAP23-1, PPP1CB, TMSB4X, FBLIM1, BLZF1, UBB, GTF2H1, ZC3H4, ZNF232, VCF2, EFS, KLHL6, ANKRA2, MYH10, FLI1, HOXC13, NOL11, SERTAD3, CTDSP1, DEK, WDR36, TMEM141, KIFC3, URM1, TMEM205, RFX1, STX17, GALNT3, SLAIN2, DYRK1B, HOXA9, KCNH3, SCFD1, PPT1, ZNF12, TTC8, SH3GL1, SAP30BP, CD2BP2, ALG1, CFL2, UBE2G1, ECHDC1, RAC3, MRPL2, RPL23A, C2orf69, ZFP37, ACD, ZC3H14, OPN4, LAP3, ZNF366, IFIT5, PPP1R15B, U2AF2, CYP17A1, OR8B3, MRGPRE, MMRN2, PSMB11, ELL3, UCP2, COQ7, NME1, NDUFA11, IL1R2, CRYGD, MRGPRX4, SAXO6, WIPF2, ARL5A, ALG5, DNAJC14, PPM1A, PRNP, XRN1, C6orf62, COPB2, SPATA20, ZNF609, IKBKE, WSB2, USP29, TRPV1, SAMD9, POLH, ACTR1B, HSP90AB1, CCND2, UGGT2, RANBP2, KLHL26, LRRC40, SUPT6H, MBTD1, TFPI, SPPL2A, EIF3F, FXYD1, C7orf25, RBBP6, BCLAF1, SLC35G5, FMR1, RNF167, PPIAL4A, SRCAP, UFC1, MEN1, REXO4, TIMM17B, SLMAP, ETV3, GDI2, MED22, DIMT1, FRS3, RRP1, NAA30, CIMIP2A, SPPL2B, SGCB, HSBP1, LAMTOR2, DDX19B, TRAF7, TGOLN2, METTL14, RPRD1A, PPOX, EGLN2, GLIS2, G6PC3, VPS72, TMEM167A, KHSRP, SUMO1, GAB3, NOP56, M6PR, HMGN1, RHOA, SFPQ, RAB2B, DCAF12, NLRX1, HRC, MRPL49, ARF3, TRUB1, LSM12, ALG10B, AP3S1, BANF1, SHROOM2, AARSD1, CNOT7, FAABTP, NLGN4Y, DBR1, TRAK2, KCTD4, PSD3, SAP130, KRTAP19-5, ZNF442, NPHS2, RSBN1, ARF5, ZSCAN29, TREML2, TDG, LDHAL6A, ATP8B3, FAM193A, AGL, GMFB, MCOLN2, RPAP2, AFG2A, PLEKHM2, MAN1C1, BTBD1, RPS27A, OR10J5, C11orf71, STX7, CABYR, HNRNPCL1, ZDBF2, UBE4B, VAMP2, FIZ1, PIK3CD, CENPT, FNBP1, ERAL1, TRIM23, SEC63, CST3, NDUFB7, RBFOX2, EYA3, PINX1, FOXA2, ALDH1A2, RBP3, MCHR1, ZMYND12, C5orf24, UBE2B, C1orf216, KCND2, COMMD3, DIRAS3, NUDT22, DNAJA1, NINJ2, ARMCX3, YOD1, HMGXB3, PRRT3, RAB32, ZNRF2, CLCN2, NR3C1, DDX39B, HNRNPR, IRF2, PRPF40B, TYW3, CHST12, MYH4, ANKRD52, ZNF664, CABP5, ZNF426, MSL2, ARL3, RAB1A, PLA2G1B, IL31, UGGT1, OAS2, ABCB10, CYFIP1, PSMA3, ZNF573, SPRY2, TTC19, SRSF1, CHSY1, KLK10, LRRC47, ZNF222, SMG8, MIEN1, ADIPOR1, ZNF180, SHQ1, HIGD2A, POMP, CLDND1, COMMD5, ZNF740, THAP2, HNRNPU, CKAP4, ZNF428, THAP3, ZDHHC11, GABPA, DMPK, PTPN2, RNASE2, CSDE1, MRPL40, C2CD2L, B3GNT7, F8A1, YTHDF2, ASPN, AIRIM, PNKD, TAF3, PRRX1, PTCH2, MRPL22, RPS8, PSIP1, GTSF1L, MRPL32, LYSMD4, SSR1, ZBED8L, CD4, HAUS6, PPP2R5E, SENP6, SRM, DEFB115, TMEM95, ZNF638, TMEM33, TNFSF12, HAGH, DCK, PPP1R35, POLR3C, PRMT7, ADAM18, ZNF821, TSPAN4, ZNF75D, AOAH, ANKRD12, NDUFS2, RNF214, CKMT2, RANBP9, VPS28, FHAD1, CCDC9, GJA1, TMEM135, AKAP11, PCDH12, PGBD1, YIF1B, CRHR2, ORMDL3, LIPT2, RASA1, EPHB4, RTF1, ZNF778, PCDHGC4, ZNF449, DHTKD1, SH3BP5L, R3HDM2, EXOC6, CPNE3, PPIP5K2, RNF20, SRP19, ZFYVE16, AMTN, FRG1, MRPS23, EHD2, MOCS3, ADAMTS9, PGM2L1, SLC10A2, PASD1, CFB, RGS5, TM2D3, ZNF770, ZNF732, PHF10, GUCA1A, THOC3, TECPR2, AZIN1, MS4A6A, TP53I13, TMEM238, GCLM, CALM2, NDUFA5, HK1, PHTF2, AFF3, SP100, PSMG2, AZI2, CNST, MDH1B, FBXO31, LY6G6D, BAZ1B, PCBD1, PTPN4, C5orf22, NRSN2, ISG20L2, MTA2, PAM16, DCUN1D4, RGS11, TINAGL1, ZNF99, C1orf35, SKI, PLEKHA2, RPS6KB1, RNF24, ATN1, ADPRH, PLEKHA3, BNC2, LY6G5C, TMEM191B, AIMP2, PCMT1, SYAP1, DHRSX, BHLHE23, CD164, ZNF502, NRIP3, ZXDC, LMNA, RAD23B, EZH1, TMEM39A, ARB2A, TSR1, ADO, CREBL2, PCDHA11, NPRL2, ANKAR, PON2, B3GAT3

Column: mmc5.xlsx-Sheet1-ALKBH8
Genes (306): INPP5E, DCUN1D4, MTUS1, FES, CNKSR1, TNK1, IRF6, TRIOBP, PLEKHG4, TTC24, IMMP1L, SAMSN1, TBC1D19, ZNF277, GALNT2, AEBP1, TBC1D8B, MAN2A2, RPS12, BDH2, RPS27A, CSAD, ZNF502, PLA2G1B, SLC7A4, SESN1, GPR34, PTPN4, CARD16, ABCA2, ZC3H3, RSL24D1, IL2RA, MARK1, OAS1, SLC22A1, FYN, RAB13, CCNF, LY6G6D, NCS1, TBC1D4, ADORA1, TREML2, ZFP82, ARMC1, DEPDC7, PLEKHA1, TMEM150B, TSHZ1, LINGO3, NRSN1, ZXDB, PRDM11, FHIT, RNF24, CTDSPL2, HIBADH, MYO6, TAF9B, AIRIM, ARVCF, ZBTB6, MAN1C1, ZCCHC2, CACNA2D3, ZNF558, KLHDC8B, EHD2, HAGH, ZNF232, RPL4, EDARADD, STYX, IRAK1BP1, NAA11, IGIP, CKAP4, CHMP7, TSEN54, SHROOM2, CIMIP2B, SPATS2, ALDH1A2, ARL6, ATP11B, RPL23A, ITGB2, ANKRD36, SLC6A17, SGCB, IFI27L2, CASD1, SPACA7, ETNK1, IFT74, ITFG2, TMEM50B, ARHGAP44, ZNF84, KLF11, DNAJB4, ZNF329, TRAM2, PHF10, EEF1A1, WNT10B, SEMA7A, RIMS3, ZBTB41, TEAD3, MYH10, POU2AF1, HPSE2, MCOLN2, TLL2, RPL29, LRIG1, INHBA, DYRK2, SAMD10, TJP1, TMEM54, IL17RE, ZNF736, NSA2, CALD1, SP4, DNAJC13, IFI27, FRMD1, FKBP8, RPS27, SMAD1, TAS1R3, TTC19, LETMD1, WDR89, ADAMTS9, ZNF248, GLIS2, SLC2A14, KIAA1958, NOXRED1, BNC2, OLAH, SYNJ2BP, MYH7B, FAP, ZNF85, RPS21, PIGC, GADD45G, RBBP8, CTF1, ZBTB32, CLDND1, YWHAG, FURIN, NOXA1, B3GNT7, RAB19, MAP9, HLX, GIMAP1, ZNF550, NDUFAF4, ZNF675, TESC, SH3PXD2B, ZNF432, TMEM191B, RPS2, CFLAR, NLGN4Y, ZNF319, TRUB1, SLC2A3, THOC3, GMPPB, RPL21, PNMT, BCL2, SLC29A1, PRICKLE2, CEACAM19, ARL8A, HOXB3, KIFC3, RUFY1, ASNSD1, PDIA6, ZNF606, SPRED1, DOK3, ME3, MSRB2, ZNF541, SLC10A2, ASIP, RPL30, CHN2, ANKAR, LTBP4, PABPC1, ADAT3, RPL31, AFF3, GIPC1, MYL7, ATP7B, CALU, RPN2, MAFG, RPL26, MEFV, MAP1B, NEXN, UBE2E2, GAL3ST2, DDR2, TNFRSF13C, LDLRAP1, TXNDC16, DKK2, LUC7L, MRPL23, CAMKK2, UBB, RPS8, BCAR1, ZNF732, SLC2A4RG, CPNE2, HSD17B8, DCK, ZDBF2, CREBBP, CCDC66, ADAM9, IGF2R, POPDC1, PXK, LANCL3, CD4, ESYT1, OTOF, RRP12, NAP1L1, PARVA, ALG10B, ENTPD2, EXOSC4, TM4SF20, ARHGEF11, ZNF429, DDHD2, NACA, HAGHL, HTR1B, RNASE2, CFL2, ZNF787, AKAP11, EIF3F, TECPR2, TMEM132C, RPL5, LIPT2, PPP1R16B, ZNF678, CD72, ZFP37, RPL37A, RBFOX2, PTK2B, NPAT, MSRB3, SIGLEC16, SP100, PCGF5, IL1R2, TFPI, S100A11, BMI1, ASPH, UGGT2, TMEM42, TSEN15, ZNF420, ATP10B, CHST15, ABCA13, CREBL2, ZC3H12A, PLD1, MYLK4, TSHZ3, NBPF14, SLC16A2, TBX3, PIGY, NME1, FBXO31, MLH3, SLC38A1

Column: mmc6.xlsx-Sheet1-Term
Genes (166): SMAD4, SIN3A, EP300, NFKB1, ELK1, IRF1, NFE2, CRX, ATF3, STAT5B, CEBPD, MYB, VDR, EZH2, ZBTB33, ZEB1, IKZF1, MITF, SRF, GATA2, LMO2, YAP1, YY1, CUX1, MXI1, HDAC2, STAT5A, CLOCK, CBX3, BACH1, BRCA1, PAX5, SP1, GATA4, ZBTB7B, EBF1, RAD21, CEBPA, SMARCC1, TAF1, HOXB4, PML, TP53, HNF1B, ILF3, RXRA, NR4A1, STAT6, TRIM28, BCOR, MYBL1, TCF3, NR3C1, HIF1A, HOXD13, HNF4A, MAFK, NANOG, KLF5, FOS, SMAD3, NCOA1, NCOR1, MEIS1, STAT1, SP3, NELFE, IRF3, ZBTB7A, TCF12, MAX, SMAD2, BMI1, FOXM1, NFIC, TP63, CREB1, GATA3, POLR2A, SREBF2, CNOT3, RARA, ATF2, STAT2, SETDB1, SMARCC2, EGR1, KLF1, SPI1, E2F1, TAF7, HTT, DLX4, NFE2L2, EED, GLIS2, ESR2, CCND1, ATF1, ERG, NFYB, EPAS1, PPARG, PCGF2, HDAC8, BCLAF1, AIRE, HSF1, CTNNB1, HNF1A, E2F2, UPF1, ESR1, RUNX3, PHC1, GATA1, E2F6, SREBF1, PPARD, IRF8, NOD2, PAX3, GTF2B, TFAP2A, CEBPB, CBFB, MYC, ETS2, CREM, CDKN1B, KLF4, AR, GFI1B, CCNE1, NOTCH1, SMARCB1, PPARGC1A, SMARCA4, POU2F2, SUZ12, BCL3, WT1, MYBL2, MTA3, RUNX1, JUN, DACH1, ILF2, SIRT3, JUNB, TBP, LMO4, SMC3, TCF7L2, STAT3, POU5F1, NACC1, FOXP3, ETS1, UBTF, ESRRA, RNF2, STAT4, SMAD1, KAT2A, CDX2
